Paper: PMC11985369
Source: Rummagene, which extracts columns of genes from supplementary tables. Genes are given as human symbols even where the study used another organism, and not in the table's order.

Column: BJH-206-1173-s002.xlsx-Feuil1-Unnamed_7
Genes (534): TMT1A, DYRK1A, TRAT1, ZNF831, HORMAD2, PARP14, CD28, ATP8A2, SAXO6, LYRM1, HTT, ARHGAP32, VAPA, JHY, NSMCE2, SH3KBP1, CD48, SNRNP40, RAD51B, ZNF83, TARS1, PEX14, MBNL2, MAN1B1, PCMTD2, EGLN1, DOK6, SF1, BIN2, CSNK1A1, BTAF1, FYB1, ATG10, QSOX2, MED13L, ASCC3, ATF7, SMYD3, CD44, SNX19, UTRN, ARFGAP3, TMEM178B, TCP11L2, VPS13D, CCND3, ABLIM1, WIPF1, CPT1A, UBR4, SIRPG, ANKRD36, TRERF1, KAT7, ZKSCAN1, PLCL2, XYLT1, SMAP2, ZSCAN25, PRKCQ, KANSL1, DAPP1, PHF20, FLT1, AOAH, STXBP4, ZNF280D, MYO1D, TIAM1, CAMK2D, GBF1, USP4, C1orf21, CTCF, PXN, ATP8B4, KDM4B, LEO1, KIF13B, NFATC3, CREM, DIP2B, HDX, STK38, RSRC2, PSMA6, PEBP4, P2RX4, DUSP16, ANKRD12, LDLRAD4, ERI1, PPP6R1, PIK3R6, NPLOC4, GPC6, SHOC2, NAMPT, PAFAH1B1, ZNF45, FMO5, SMG6, SRRM2, PYROXD1, SYCP2, BCL2, STK10, PRPF6, HABP4, NCALD, C2CD2, TCF20, BIRC6, ZNF132, NBEAL1, MAPK14, FBXL20, RUFY1, ARID1A, OGFOD1, YY1AP1, CDR2, UGGT1, PHIP, RIPOR2, RUNX1, NSF, NFKB1, ZC3H6, FHIT, NBPF19, ST3GAL5, MGAT4A, UBE2D2, CDH13, KMT5B, OSBP2, CLEC16A, ZNF44, PPP4R3A, TRB, GOLPH3L, PSMD5, R3HCC1L, IGL, UBR3, FAM162A, NSUN6, AHNAK, GPATCH8, FAM13B, ETFDH, RABEP1, PRDM2, VPS53, ZNF527, KMT2A, ADD3, CUL1, RLF, SSU72, CAPN1, AKAP13, STARD3NL, CDK5RAP2, QTGAL, GP6, SBNO1, DCK, NCOA4, CSGALNACT1, U2SURP, MYO5A, OSBPL10, UBAP2, MCCC1, ZMYM4, TANC2, USP25, RNF213, ADAM10, TGFBR1, GPATCH1, CCM2, MYCBP2, ARHGEF3, ADK, KREMEN1, ZNF318, CLTC, UBE4B, ERC1, BCAS3, ARHGAP12, WWOX, DIP2A, SRSF11, GAB3, GNAQ, CHD3, NCOA6, CAMK1D, DDI2, PAFAH2, CHD4, PHF21A, RIMKLB, ZCCHC7, ARAP2, CPLANE1, CACNA1C, ASH1L, BICRAL, RNF157, RPS6KA1, MRTFA, PEX2, SERTAD2, ZCWPW1, ARHGEF6, R3HDM2, EDA, GTF2I, SKAP2, ICE2, ITGAM, ST8SIA6, AK9, IMMP2L, PPP6R2, PTGES3, NME9, KNTC1, TNRC6B, HYCC1, CENPP, NFIA, THEM4, PRTFDC1, MAP3K13, SCAP, TNFAIP8, UNC13B, ABCE1, MAML2, IQGAP1, NFU1, GNB1, VPS45, SNUPN, TBC1D22B, CORO1C, TIMM17A, THEMIS, BCKDHB, CKAP5, SAFB, DCUN1D4, PRPF40A, BTRC, C1orf159, PER3, RAD54L, HIVEP1, SGSM1, LPCAT3, AUH, USP14, RNF13, ZNF700, PTP4A2, THUMPD2, TLN1, TTC28, RUNX2, KPNA6, SPIRE2, DNMT1, PPP2R5C, NELL2, PCED1B, ANO10, CD86, FEN1, NCKAP1L, HECW2, FAM120B, URI1, PIGA, UBE2Q2, LCORL, SLC6A16, LCLAT1, TMEM156, GRAP2, HELZ, CDC14A, RPRD2, CDC45, ZNF136, MSH3, BRD7, SP140, ZNF175, SIRT3, FAM193A, ZNF583, AFF1, ARHGEF12, FOXP1, TNIK, ZNF563, TBC1D30, PTPN22, ZNF724, H2BC18, NCOA3, ACOX3, RECK, KLF13, SMARCA2, DOCK8, IGH, SLC9A7, ZNF451, ZNF224, INTS6, ATOSA, IPO5, NCOA2, FCHSD2, VPS11, F8, FOXJ3, MAP3K3, TFCP2, IL36R, PRPF8, MGAT4C, NT5DC3, DTNB, ASB2, EXO1, PHACTR4, PIK3R3, RRP7A, PDK3, PAN3, DENND1A, ANKRD11, DEF6, ACACA, ARHGAP35, CLPX, CELF2, HSP90AB1, EVL, RSRC1, RFFL, DHX36, FOXK1, ANKFY1, TRAM1, IKZF3, SNRPC, ALDH9A1, CPQ, SUGCT, RPIA, SLTM, ANKS3, ZNF264, BABAM2, DOCK9, CNOT2, ITPR1, BMERB1, CLIP4, NAA60, SMARCC1, MDFIC, CDK17, PDE3B, RBM4, PACS1, SYNRG, SV2C, C2CD3, PDSS1, DMTF1, ILF3, CEACAM21, GAB2, CBL, UBE2G1, RRP8, TESPA1, DCTN1, VMP1, RFC1, CREBBP, ZZEF1, TBC1D5, HMBOX1, TTPAL, TMEM62, ETF1, PAG1, NCOA1, ARHGAP25, ZNF562, RB1CC1, SSBP2, ZNF780A, ZBTB20, ARID4B, EEF1D, DDX17, PBX4, MTFMT, EIF2B3, ANKRD28, SLF2, QTMAN, TAP2, ZFAND3, TKTL1, ZNF141, LGALS14, ANTXR2, VEZF1, TIGIT, TTC13, EXOC2, ZCCHC17, MPHOSPH8, FOXP2, KAT6B, PSD3, ANAPC10, FAM222B, GPR19, KIFAP3, SLC25A44, NUP93, PTPRA, ABTB3, FNIP1, ADCY9, TASP1, AFTPH, KIF18A, KLHL12, EHMT1, MEOX1, TRIM4, GANAB, VCL, RHOA, RBL1, C1RL, GOLGA8A, ATL3, EXT1, FMNL3, SYNE2, POGZ, TMLHE, GDPD1, ATXN10, SGPL1, SAP30BP, USP32, MAP3K5, SLC35F3, DNAH6, ATXN7, ERBIN, SFI1, PRKCA, EVI5, FXR2, IL5RA, AATF, GSAP, POLA2, CHD2, KDM2A, GNG7, ZNF430, IARS2, CCDC91, FGD3, GDI2, TUBGCP3, RAP1A, PARP11, RTN3, CAMSAP1, EHBP1, USP34, ARHGAP15, GPR183, ERAP1, SSH2, RAD50, METTL15, HDIP1, IL15, SCLT1, CPEB4, ZNF16, IL21R, RPTOR, GML, FARS2, GALNT7, NFKBIL1, STXBP1, MNAT1, SPC24, NPM1, SLC38A1, RANBP9, VPS13C, NCKAP5L, SNX13, PRKDC, ZRANB1, CHFR, SMARCE1, FKBP5, STAU1, CHPT1
